Paper: PMC12022336
Source: Rummagene, which extracts columns of genes from supplementary tables. Genes are given as human symbols even where the study used another organism, and not in the table's order.

Column: 41598_2025_88339_MOESM1_ESM.xlsx-1_STGING_50_Interacted_Genes-Gene_Symbol
Genes (50): ACTG1 BBS10 BBS12 CCT2 CCT3 CCT4 CCT6A CCT6B CCT7 CCT8 CCT8L2 CDC20 CDC37 CTTNBP2 DCAF12 DNAJC9 ERMARD FAM161A FBXW4 GNB1 GNB5 HSP90AB1 HSPA8 MKKS MOB4 PDCL PDCL3 PFDN1 PFDN2 PFDN4 PFDN5 PFDN6 PPP2CA PPP2CB PPP2R2C PPP5C PSMG1 PSMG2 PTGES3 RGS7 SPMAP2 STIP1 STK24 STRN3 STRN4 TCP1 TRAF3IP3 TSC1 TUBB2A VBP1

Column: 41598_2025_88339_MOESM1_ESM.xlsx-2_GEPIA2_100_Correlated_Genes-Gene_Symbol
Genes (100): AUNIP AURKA BIRC5 BRD9 BRIX1 BUB1 CACYBP CCNA2 CCNB1 CCNB2 CDCA5 CDK1 CENPI CEP55 CIP2A CKAP2L CKS1B CSE1L CSTF2 DCAF13 DDIAS DEPDC1 DKC1 DLGAP5 DNAJC21 DSCC1 EIF2S1 EIF2S2 EXO1 GINS1 GMPS GPN1 GTPBP4 ICE1 KCMF1 KIF11 KIF14 KIF18A KIF20A KIF23 KIF2C KIF4A KPNA2 LMNB2 MAD2L1 MASTL MCM10 MCM4 MED10 MELK MRPL36 MTFR2 NAA50 NCAPG NCAPH NDC1 NEK2 NIP7 NOL10 NOLC1 NSUN2 NUDCD1 NUP155 NUP37 OTULIN PA2G4 PAIP1 PGAM5 PLK1 PNO1 POLR1G POLR2D PPM1G PRKDC PSMD12 PSMD14 RACGAP1 RAD1 RAN RCC1 RIOK1 RNASEH1 RUVBL1 SERBP1 SET SKP2 SRSF3 SSRP1 STIP1 TARS1 TDG TENT4A TPX2 TRIP13 TRMT6 TTK TUBA1C WDR43 ZWILCH ZWINT
